Paper: PMC13613287
Source: Rummagene, which extracts columns of genes from supplementary tables. Genes are given as human symbols even where the study used another organism, and not in the table's order.

Column: WJO2-9999-0-s001.docx-0-Gene_symbol; WJO2-9999-0-s004.docx-0-Gene_symbol
Genes (217): AURKA, BTG1, APEX1, CXCL1, CHAF1B, ARF1, CTH, BECN1, BRD7, DUSP3, CCN2, AHR, ATG12, ASAH1, DDIT4, ACLY, DPY30, CNOT6L, DNMT3B, EIF4E, AGT, BUB1, CDC25A, CREG1, ASF1A, DDB1, CDK1, ANAPC1, CSNK2A1, ATF7IP, CDKN1C, CYBB, BMS1, CUX1, CENPA, CSNK1A1, AKAP4, E2F3, AKT1, DDB2, CCNB1, ATG4D, CIP2A, AKR1B1, DUSP21, DHCR24, DTL, CLU, CXCR2, CD28, CDKN2AIP, EIF4EBP1, BRD4, ARG2, BCL11B, DHRS2, ATR, DEPTOR, DGCR8, BTG3, ATF6, BNIP3L, CDCA2, AURKB, CTNNB1, ABCB1, DUSP1, DUSP16, ABI3, CDK4, ABCC6, CARF, ARID1B, AR, CLSPN, ALDOA, EID3, CHUK, BCL6, EIF2AK3, ATF3, CYB5R3, BMPR2, AAK1, EEF1E1, BMP4, BTG2, ATG5, CDK5, BLVRA, ATG7, DIRAS3, CEBPG, CD34, CBX7, CCL2, EIF4G2, CHEK1, CRISPLD2, CAV1, CARM1, CDH1, CIT, EGFR, DYRK1A, EIF2AK2, CAPNS1, AKT1S1, AKTIP, ARID1A, DIDO1, BUB1B, BCL2L2, CDK5R1, ARID4B, ARID3A, BCL3, DICER1, CLCA2, EGR2, BAZ1A, EHMT2, CBX5, BIRC5, ANXA5, DEK, ACER2, DNMT3A, CTSB, CKB, CCND1, BCLAF1, ATXN10, BIN1, ASXL2, DPP4, COX5B, CDC45, ANLN, CD82, DDAH2, DHX9, BAP1, BRAF, CDK18, CUL4B, CDC6, BLK, BMI1, ATP6V0A2, EGLN1, CHEK2, ATRAID, DNMT1, CD40LG, CHD5, CDC7, CTNNAL1, BCL2, BAG3, BRCA1, ALDH2, DAO, CBS, ARPC1B, CDKN1B, CBX8, CCNA2, CYP26A1, CDK2AP1, CDK2, CPEB1, BCL2L1, ATM, DLC1, ALOX15B, CALR, CDCA4, ATRX, AXL, CDKN1A, CDK6, DUSP6, ATG16L1, CASP2, CPT1C, ADCK5, CLPP, CDKN2B, DMTF1, BHLHE40, CCN6, AKT3, CEACAM1, DKC1, CAVIN1, BRIP1, ACKR1, ATG10, AGO2, E2F1, ABI3BP, E2F7, CDKN2A, AGR2, CKAP2, CNOT6, ARRB1, DOT1L, ASPH, CEBPB, ALKBH3, ATP6V0C, ECT2, CCND3, CTSD, EHF

Column: WJO2-9999-0-s001.docx-0-Gene_symbol_1; WJO2-9999-0-s004.docx-0-Gene_symbol_1
Genes (216): IMMT, KDR, KL, GRK6, LIMK1, LRRK2, HNRNPAB, FGF21, LOX, GLI1, MAP3K6, FOXO4, ETV6, HYOU1, FDPS, ITPK1, EPHA3, IGFBP3, IGFBP1, HSPA5, GAPDH, ID1, GATA4, FERMT1, HK3, JAK2, IRF1, ITGB3, G6PD, ELOA, IRF7, MAP3K5, JUNB, FOS, ENO1, MAF, FBXO4, HJURP, HIVEP1, LGALS3, GPC3, HTRA1, EP300, FBXO22, LPAR3, HDAC7, HMGB1, ERBB2, EZH2, ESR1, MAP2K6, FANCD2, KIF11, HSPA9, MAPK12, HRAS, HNRNPC, MAD2L1, GSK3A, GGCT, MAP3K14, KSR2, HELLS, LIMA1, HSP90AA1, KDM4C, ERCC1, ITGB4, IFNG, LPAR1, LIN52, FGFR1, ELAVL1, FGFR2, FBXO5, FIS1, MAP2K2, FSCN1, ERRFI1, FBXW11, GMNN, HOPX, ESRRB, GSK3B, GMPS, FLT1, LAYN, HMGB2, HIPK2, KDM4A, KIF2C, ENDOG, KIF20A, HDAC2, ERVW-1, HNRNPA1, FBXO31, KDM1A, FNTB, HBP1, FXR1, HMGA1, MAGEA2, LATS2, FOXO1, EWSR1, FGFR3, HSPA2, LBR, EPAS1, LMNB1, GTSE1, KLF4, IRF5, FOXD1, MAP2K1, IL24, GNMT, LY6D, GNG11, GRN, FXN, LIN9, IL1RN, GEMIN2, GKN1, ING1, ENTPD7, HSP90AB1, FOXO3, GRPR, MAP3K7, GRK4, KNDC1, KDM6B, ITPR3, HSPA1A, KCNA1, HAUS4, HMGB3, LATS1, HDAC1, HSPB1, FOXP1, LMNA, FOXP3, KIFC1, HMGCR, MAP4K1, ITPKB, GRIK2, KRT19, GJA1, INCENP, LOXL2, EPHA5, HEPACAM, HS2ST1, LIN54, ETS1, INPP4B, HIRA, FOXA1, MAP2K3, IRAK4, LCN2, IKBKG, FERMT2, ENG, HDAC4, GADD45G, IFI16, IL1R1, KDM5B, MAGOHB, KDM2B, ING2, ITSN2, HOXA9, IRF3, HNRNPD, FASTK, KCNJ12, ING5, IGFBP7, GRSF1, IL1A, LAMP2, KEAP1, KAT5, MAPK1, ILF3, HIF1A, HSF1, LEO1, MAEL, MAD1L1, MAP2K7, IGFBP5, HNRNPA3, HMGA2, ITPR2, JUN, FOXQ1, ILK, HDAC3, EPOR, ITPR1, IL6, ESPL1, ETS2, GDF15, JPT1, FOXM1, HAS1, FASN

Column: WJO2-9999-0-s001.docx-0-Gene_symbol_2; WJO2-9999-0-s004.docx-0-Gene_symbol_2
Genes (216): RAP1GAP, PDZD2, NRSN2, RBM39, NDRG1, RAPGEF4, MED12, MTDH, PRKD2, PYGL, MATK, PDCD10, PCGF2, PPM1D, MCRS1, MECP2, MUS81, PTK2, PDPK1, MIF, RAD23B, PIK3CA, NIPA2, MAPK9, MAPKAPK5, PDGFB, MCM7, MEIS2, NF2, OXTR, RANBP9, MDP1, PPP2R1A, MT1G, P2RY14, RASSF1, PROX1, MNX1, POT1, NF1, MARCKS, MRTFB, PI4KB, PDCD4, MAVS, NPM1, PPM1B, NLRX1, PLA2R1, PHB1, PEA15, PTTG1, PPIB, PRPF19, OPA1, PLA2G2A, RASSF5, PINX1, PHB2, MEOX1, NUTF2, PTPN1, PRKDC, NFE2L2, POU5F1, NUDT5, MME, NUAK1, MEN1, NEDD4, RBP2, RBBP4, MYD88, PITX1, ORC1, PRKN, MOB3A, PES1, NCAPH2, NEK9, PLK1, MYC, PELP1, NQO1, PDCD11, PRMT1, PURB, NRF1, NACC1, PAX8, NLK, MST1, PATZ1, MCL1, RACK1, PIK3C2A, NEK2, MCM3AP, PPARG, PON1, NR1H2, NAMPT, MYCN, ME2, NOTCH3, MRTFA, PIK3R5, NOTCH1, RASSF4, PRKCH, MTOR, NEK1, PLD2, MEF2A, RBPJ, NR2E1, PHGDH, MORC3, PTGS2, MCU, PRMT6, PSMA5, OTX2, RAD51C, PAK2, NDST2, PARK7, ME1, PSMD14, MAPK14, NHEJ1, PINK1, MAST1, NFKB2, PRODH, PSMB5, MSN, MMP7, RAN, PGR, OGG1, PSMB1, PPARGC1A, PNPT1, PIM1, PEBP1, NSUN2, ORAI1, PIN1, MCAM, RACGAP1, MTHFD2, MDK, MYBL2, MARCHF5, MYLK, RAD21, MXD4, MKRN1, NADK, RBX1, NCAPG2, P3H1, RAF1, NANOG, MDC1, OGT, PML, MOS, PPP1R13B, MET, PTEN, PRKCD, PAPSS2, NOX4, NEK6, PIR, MDM2, METTL14, MMP9, NRAS, MUC4, PEX19, PPP2R5A, MINK1, RBP1, PTPN6, MVK, NOLC1, NBR1, NOX1, RARB, PSMA2, PARP1, NINJ1, PRKD1, PRKAA2, MITF, MDH1, NTN4, RB1, MYBBP1A, RBL1, MVP, PDIK1L, NFKBIA, PBRM1, PAK4, POU3F1, RBL2, MORF4L1, PMVK, NBN, NUAK2, RBM38, NEK4

Column: WJO2-9999-0-s001.docx-0-Gene_symbol_3; WJO2-9999-0-s004.docx-0-Gene_symbol_3
Genes (216): VDR, SLC5A2, SDC1, TRPM8, TOP1, SOX1, SALL1, TIMELESS, ZNF217, USP1, YEATS4, ULK3, SOD1, TGFBI, WNT16, SENP7, SOCS1, ZNF148, TPX2, TTK, SIX1, STAT5B, TOPBP1, TRA2B, ZMAT3, TXN, RRAD, SGK1, SUPT5H, RPL11, STAT5A, WSB1, STK32C, TXNIP, SIN3B, SAMHD1, ZEB1, STK4, RELB, UTP6, TERT, SP1, UBE2C, TIGAR, TLR8, TFDP1, WIF1, SYK, SPOP, SLC25A5, SOD2, TP53, RTN4, SIRT3, SYT1, SNAI1, TYMS, SFN, TP53INP1, RNASEH2A, TBK1, SIRT1, TERF2, SIRT7, UBE2I, SERPINE1, XPC, SIX6, UHRF1, TWIST2, SUZ12, TBX2, SLC13A3, YWHAZ, SOX4, SRSF3, ZDHHC3, SELENOH, SSX2, STAT6, STAT3, SRC, TP63, SMG1, SMAD3, TP53BP1, ZCCHC10, TBX3, RRM1, UBE2N, ZFX, USP28, SLC52A1, TAGLN, SUV39H1, TRPM7, ZNF207, RCC1, SMARCA2, TLR2, STK40, TRIM28, TBPL1, XIAP, SOX5, SPAG9, TWIST1, WNT2, RECK, TOP3A, UBE2V1, TSC22D1, SRSF1, WIPI1, SMAD2, RUNX1, RRP8, TLR3, SPIN1, SORBS2, SMAD5, SLC31A2, STIM1, TPR, SMAD6, SMARCD1, UBE3A, RHOA, RRM2, TEAD1, SRF, RRAS2, SLC16A7, STAT1, VCAN, WEE1, SPARC, SERPINB2, YWHAB, WT1, RECQL4, SPI1, SMAD1, SREBF1, TEAD4, RNASEH2B, UBTD1, XPO1, SAT2, TGFBR1, WRN, WNT5A, TNFSF15, TPP1, ROMO1, TGFBR2, SENP1, SIRT2, TGFB1I1, WNT7B, SMURF2, TNFSF13, SRSF2, WWP1, TGFB2, THRB, SMARCB1, SMC2, ZMPSTE24, STAG2, SFRP1, SMC1A, XAF1, SIRT6, ZMYND11, YBX1, TRDMT1, RPS6KB1, TP53BP2, RELA, SIAH1, UBE2V2, SKP2, RPS9, RPS14, TYK2, SUMO3, STUB1, SMARCA4, SPHK1, RRM2B, YPEL3, SYT7, TP53I3, TACC3, TRRAP, ZFP36, SIK1, TLR10, YY1, TOM1, SETD1A, S100A6, SELENBP1, YAP1, TFG, TLR4, VEGFA, TMEM9B, RUVBL2, RPTOR, STN1, RNASEL, SUMO2, SOX2, VENTX

Column: WJO2-9999-0-s001.docx-1-Genes; WJO2-9999-0-s004.docx-1-Genes
Genes (217): REEP6, ACADM, HADHA, ACAA1, BLVRA, LTC4S, DLD, MGLL, HMGCL, ACADVL, CD1D, ACOT9, BCKDHB, ECHS1, ACOT2, EHHADH, HSPH1, ALDH9A1, ACSL1, GPD2, PTPRG, ACSM3, ALDH3A2, BMPR1B, METAP1, HADH, ACSL3, ACADL, KMT5A, RDH16, ADSL, ETFDH, UROS, AOC3, CYP1B1, ACSL4, ALDH2, HPGD, ACBD6, FH, MDH2, CROT, DECR1, HSDL2, CBR3, ACAA2, ADH4, PRDX6, ACOX1, ADH5, RDH11, H2AZ1, CPT2, ACSL5, ALDH1A1, ACOT6, HSD17B4, MIX23, VNN1, NSDHL, ACSF3, ACADS, ACOX2, NCAPH2, ACACA, GSTZ1, D2HGDH, UBE2L6, ACSM6, TDO2, HADHB, ACOX3, ECI1, CYP2C19, EPHX1, AUH, ECH1, CRYZ, CPT1C, AKR1C3, AMACR, AWAT1, SUCLG2, ADH1B, ACSS1, ACAT2, ACADSB, ABCD1, TP53INP2, HIBCH, ACOT1, HCCS, ALOXE3, ACBD4, ACOT7, ACOT11, ACOT13, ACACB, PTS, ADH1C, CYP4A11, ACOT4, ACAD11, LDHA, DLST, CPT1B, MAOA, ABCC1, CYP2C9, HMGCS1, AADAT, CA4, ADIPOR2, ELOVL5, ALOX15, CEL, CPOX, ACAT1, HSP90AA1, IDH3G, CA2, ALOX5AP, ACOT12, GAPDHS, SERINC1, ACAD10, ACLY, HSD17B11, CYP4A22, ACO2, CYP1A2, NBN, ALDOA, ALDH7A1, FMO1, SUCLG1, NTHL1, ACSBG2, OSTC, IL4I1, PSME1, ACSL6, DHCR24, CYP2J2, UGDH, GPD1, PPARA, YWHAH, APEX1, PDHB, FABP2, UROD, G0S2, FASN, GABARAPL1, SMS, CD36, HAO2, IDH1, ADH6, IDH3B, ADH7, GRHPR, CBR1, ENO3, ALOX12, ALDH1B1, ALAD, SDHD, HSD17B10, ALDH3A1, IDI1, ACSBG1, HMGCS2, GAD2, CYP1A1, GCDH, ERP29, SDHC, SUCLA2, FABP1, ECI2, INMT, ACBD7, PDHA1, MLYCD, CIDEA, ME1, CBR4, RAP1GDS1, ALOX12B, HSD17B7, ACOXL, MDH1, LGALS1, AQP7, ENO2, MCEE, RETSAT, MIF, S100A10, ACOT8, ODC1, ACSF2, SLC22A5, ALOX5, PCBD1, CYP2C8, ACBD5, BPHL, CA6, GLUL, SDHA, CPT1A, ALOX15B, CRAT, ADH1A

Column: WJO2-9999-0-s001.docx-1-Genes_1; WJO2-9999-0-s004.docx-1-Genes_1
Genes (218): ANGPTL4, DECR2, AKR1C1, CGA, AGPAT2, FADS1, ARF3, CDK19, ALDH3B2, ELOVL1, CYP7B1, ARSG, CPNE7, CRLS1, MID1IP1, CERS2, PCCB, PTGS2, PPARD, APOA5, ARSA, CDK8, CHKB, HACD3, HACD1, ARNT2, DDHD1, PTGS1, DEGS1, AGMO, AGPS, CERS4, PON1, CH25H, CCNC, TBXAS1, CYP4F3, CHPT1, ABCB4, CYP4F8, CPTP, ARSK, CSNK2A2, HSD17B8, SLC25A20, ACER1, CUBN, HPGDS, ACER3, BDH2, CDIPT, ABHD4, SLC27A3, SLC25A17, PRKAB2, DPEP3, ASAH2, PTGES3, CLOCK, BMX, FADS2, ALAS1, DEGS2, ABHD3, CYP7A1, RXRA, GPX2, THRSP, PRKAG2, CYP19A1, CYP4F22, ELOVL2, CYP4F11, AWAT2, AKR1C4, PRXL2B, ABCA1, NDUFAB1, TECR, THEM4, ALB, B4GALNT1, HSD17B3, AACS, CYP11B1, MORC2, SLC27A2, FAAH2, CYP27A1, AKR1B1, AGK, ARSH, BDH1, PTGES, PTGIS, EPHX2, NUDT7, APOA2, CYP11B2, DBI, TECRL, AGPAT1, AKR1D1, CYP4F2, CAV1, GPX1, ARSL, SCD5, CYP4B1, ARSJ, CYP3A4, CYP11A1, CDS2, CYP2R1, CARM1, ANKRD1, GGT1, ELOVL7, CHKA, PCTP, DPEP1, HSD17B12, SCP2, PRKAA2, GGT5, B3GALNT1, DDHD2, CYP51A1, CYP17A1, PHYH, MMAA, ELOVL6, ARNT, ACSS3, AGPAT5, PLA2G4A, BAAT, CYP27B1, ACP6, CERS6, MMUT, PTGES2, AGPAT3, PON3, ARF1, PTGR2, AHR, PCCA, SLC25A1, CSNK2B, ARSF, CYP39A1, CERT1, CERS5, PPT1, CYP8B1, ACHE, MECR, AGT, ELOVL4, ALPI, AKR1B15, NUDT19, SCD, CYP2D6, CERK, CERS1, ALDH3B1, ARSB, PPT2, PON2, CPNE3, CHAT, ABCC3, CREBBP, HACD4, ASAH1, FAAH, CDS1, APOA1, DPEP2, MCAT, ACER2, LTA4H, CPNE1, PTGDS, ELOVL3, BCHE, CHD9, CYP21A2, CYP24A1, AKR1C2, OLAH, CEPT1, BMAL1, HACL1, ARSD, HACD2, PECR, PTGR1, ABCB11, ARSI, CIDEC, CTSA, CYP2E1, AGPAT4, CYP46A1, THEM5, CSNK2A1, HTD2, GPX4, ARV1, ABHD5, CYP2U1, CSNK1G2, MAPKAPK2, CPNE6, CERS3

Column: WJO2-9999-0-s001.docx-1-Genes_2; WJO2-9999-0-s004.docx-1-Genes_2
Genes (218): FABP9, MIGA2, MTM1, MED13L, ETNK1, MTMR4, HELZ2, ENPP6, HSD11B2, ETNK2, MIGA1, FAM120B, MED17, OSBPL1A, GBA2, FABP3, HDAC3, HSD17B1, INPPL1, MSMO1, NCOA3, HEXB, FDFT1, LPCAT4, FABP4, PCYT1B, MED7, OSBPL6, GNPAT, INSIG2, GC, MTMR14, GLB1L2, GLTP, DGAT2L6, MED1, MBOAT1, GPAM, FABP12, MBOAT2, HMGCR, NR1D1, OSBPL8, PIAS4, OSBPL3, LIPE, INSIG1, MTMR8, ORMDL3, FABP7, INPP5E, MED8, LPCAT3, EP300, MED4, LSS, MOGAT2, NCOA6, GBA1, NFYC, LDLRAP1, PI4K2A, HSD3B1, FDX2, FA2H, MED14, PEMT, OSBPL7, GLB1, PI4KA, HSD17B13, MOGAT3, GDPD1, NR1H4, FHL2, GLIPR1, FABP5, INPP5J, LPIN1, OSBPL9, NR1H3, LGMN, MED24, GDPD5, NCOR2, GALC, MED12, LPGAT1, MED27, MTMR2, HILPDA, MED29, ORMDL2, MED23, FABP6, NCOA2, MTMR1, GLB1L3, DGAT2, FAR1, GPAT3, LRP2, GM2A, MED10, MED19, MED26, FDX1, MED11, HSD3B7, HSD17B14, LIPH, NCOA1, DHRS7B, ESRRA, PI4K2B, ESYT1, LBR, MED30, PCYT2, LPCAT2, NCOR1, GK3, DHCR7, LIPI, MED13, MED20, MTMR10, GRHL1, INPP5K, MTMR9, HSD17B2, MTMR7, HSD11B1, INPP4B, MED15, HSD3B2, MBTPS1, LCLAT1, GK2, KDSR, GGPS1, DGAT1, NEU2, HMGCLL1, IDI2, GPCPD1, MED28, MVK, GDPD3, GPS2, FITM1, MED6, MBOAT7, MTF1, KPNB1, LPCAT1, INPP5F, MED25, FITM2, MED16, GPAT4, GK, MTMR3, INPP5D, MFSD2A, MED21, PEX11A, NFYA, NEU4, GLB1L, FDPS, INPP4A, GDE1, ORMDL1, OXCT2, NEU3, MBTPS2, MED9, NPAS2, GPD1L, NRF1, GSTM4, ESYT3, LPIN3, FIG4, ESYT2, LHB, OSBP, HEXA, MTMR12, PCYT1A, OSBPL10, NFYB, MED31, MTMR6, MED18, OSBPL2, GPAT2, NR1H2, ENPP7, EBP, PI4KB, GBA3, FAR2, LPIN2, MOGAT1, FDXR, ETNPPL, NEU1, OCRL, MED22, PGS1, GLA, PHOSPHO1, M6PR, OXCT1, MVD, OSBPL5

Column: WJO2-9999-0-s001.docx-1-Genes_3; WJO2-9999-0-s004.docx-1-Genes_3
Genes (217): SLC51B, PIP5K1C, PLA2G4E, SRD5A2, VAPA, SGPP2, SEC24B, SEC24A, PLAAT2, PRKAG3, PPM1L, STARD10, PLD3, PLA2G4B, TBL1XR1, PLEKHA6, SACM1L, SREBF2, RORA, SMARCD3, PITPNM3, SLCO1B3, SCAP, TSPO, STARD3, POMC, RGL1, SBF2, PIK3CB, PLIN3, PLBD1, PLA2G4F, PNPLA7, TIAM2, PIK3R3, PLEKHA1, SEC24C, SLC27A5, PNPLA8, TXNRD1, PLB1, PRKAG1, RUFY1, PTDSS2, TBL1X, PLD1, SYNJ1, STARD7, PSAP, PIK3CG, PITPNM1, AKT1, PLEKHA4, SREBF1, BCKDHA, SYNJ2, PLA2G2D, PIP5K1A, SLCO1B1, SEC24D, PLA2G12A, PIK3CA, PLIN2, TIPE3, SRD5A3, TPTE, TM7SF2, UGT1A9, STARD4, PIP4K2B, PIP4P1, SIN3A, PIP4K2C, PRKAR1A, PNPLA4, PTDSS1, SLCO1A2, PLA2G2A, SPHK1, SUMO2, PLA1A, PIK3C2B, SUMF2, SPTSSB, SMPD4, ACSS2, SGPL1, PLA2G4C, PRKAR2B, PRKAR1B, PIK3C2A, RAB14, SQLE, PLA2G2F, PIP4K2A, PLEKHA8, PPARGC1B, PIK3C2G, SELENOI, TNFAIP8, PRKAR2A, PLIN1, STARD6, SLC10A2, SLC44A5, PLPP2, PNPLA6, PIK3R5, PLD2, PLA2G6, PIK3R1, TPTE2, PLPP6, PPP1CC, PTEN, PPP1CB, PTPMT1, VDR, PLA2G1B, SGMS2, PLAAT1, PLEKHA5, PLPP1, PMVK, STARD3NL, SGPP1, SMPD2, PRKD3, PIK3R4, TMEM86B, PPARGC1A, UGT8, SMPD1, PNPLA2, UBE2I, SLC51A, PLA2G5, THRAP3, PITPNM2, SLC44A4, TRIB3, PIK3C3, PIK3R6, TIPE1, PTPN13, PIK3CD, PRKACB, SPTLC1, SLC44A3, SPNS2, PLAAT3, AKT2, SBF1, PLA2G15, PLAAT5, PPARG, STS, PNPLA5, TSPOAP1, TAFAZZIN, PLA2G3, SGMS1, SUMF1, PIP5K1B, SIN3B, PISD, PPP1CA, AKT3, PLAAT4, SRD5A1, UGCG, PLD6, PIK3R2, SMPD3, PLA2R1, PNPLA3, PLEKHA3, SULT2A1, SP1, RXRB, SPTLC3, PRKD2, STARD5, PRKAA1, PLPP3, PLA2G2E, RAB4A, VAPB, PLD4, PLA2G10, RAN, SPHK2, SAR1B, SLC27A1, PIKFYVE, SERPINA6, SAMD8, TIPE2, VAC14, PRKD1, PRKACG, TNFRSF21, TGS1, SLC10A1, PITPNB, SPTSSA, PLA2G4D, PRKAB1, SC5D, PLEKHA2, SPTLC2, RAB5A, SLC44A1, STAR, SEC23A, PRKACA, SLC44A2

Column: WJO2-9999-0-s001.docx-2-Genes; WJO2-9999-0-s004.docx-2-Genes
Genes (50): AHR, ATP2B1, BEST1, ATP2C1, CD70, C3AR1, CD48, CCL22, CCL5, ADM, ACVR1B, CXCL11, CD82, CHST2, CCRL2, ADORA2B, CSF1, CCR7, CLEC5A, CSF3, CD40, BDKRB1, CCL2, CXCR6, CXCL9, CMKLR1, CXCL6, ATP2A2, CCL17, ABI1, ABCA1, AXL, CCL24, CD69, CX3CL1, CD55, ACVR2A, APLNR, BTG2, CD14, ADRM1, BST2, CALCRL, CCL20, CDKN1A, CCL7, CSF3R, C5AR1, AQP9, CXCL10

Column: WJO2-9999-0-s001.docx-2-Genes_1; WJO2-9999-0-s004.docx-2-Genes_1
Genes (50): GNA15, FPR1, GPR183, GPR132, IRF1, ADGRE1, EIF2AK2, F3, GPC3, IFITM1, IL4R, IL10RA, IFNGR2, FZD5, IL18R1, GP1BA, IL10, EREG, CYBB, IL18, GABBR1, IL2RB, HBEGF, EDN1, HIF1A, IL15, IL15RA, GCH1, DCBLD2, IL12B, ICOSLG, IL1R1, FFAR2, IL18RAP, ICAM4, ICAM1, HRH1, IL1A, CXCL8, EBI3, IL7R, IFNAR1, EMP3, IRAK2, INHBA, IL1B, HAS2, GNAI3, IL6, HPN

Column: WJO2-9999-0-s001.docx-2-Genes_2; WJO2-9999-0-s004.docx-2-Genes_2
Genes (50): PCDH7, LY6E, PLAUR, NMI, LTA, OSMR, P2RX7, MYC, LAMP3, LCP2, P2RX4, LPAR1, KCNMB2, MXD1, ITGB8, ITGB3, KLF6, OPRK1, NFKB1, KCNJ2, NMUR1, MET, PROK2, IRF7, NLRP3, LCK, PDPN, NPFFR2, MEFV, PDE4B, PTAFR, OLR1, PIK3R5, LIF, MARCO, PSEN1, OSM, MEP1A, KIF1B, MMP14, NDP, MSR1, LYN, KCNA3, P2RY2, NOD2, LDLR, NAMPT, ITGA5, NFKBIA

Column: WJO2-9999-0-s001.docx-2-Genes_3; WJO2-9999-0-s004.docx-2-Genes_3
Genes (50): SLC4A4, SCN1B, SLC31A2, TAPBP, PTPRE, VIP, SLC7A2, TNFRSF9, RASGRP1, STAB1, RNF144B, SELL, TNFSF15, SLC11A2, TLR2, PTGIR, TNFRSF1B, SRI, TNFSF9, ROS1, PTGER4, SGMS2, TPBG, SELENOS, TNFSF10, TLR3, TACR1, PTGER2, SLC7A1, SERPINE1, RIPK2, TACR3, SLC31A1, PVR, RTP4, SLAMF1, RGS1, RGS16, SLC1A2, SELE, TNFAIP6, SLC28A2, RAF1, RELA, SPHK1, SEMA4D, TLR1, TIMP1, RHOG, SCARF1

Column: WJO2-9999-0-s001.docx-14-marker_genes
Genes (25): CD19, SERPINB4, CD8A, KRT5, KRT7, FOXJ1, CST3, CD22, BLK, CD160, TP63, HDC, CPA3, TPSAB1, KRT15, CD27, S100A12, GZMA, CD3D, CD3G, NCR3, CD14, SCGB1A1, GZMH, MS4A2
